Paper: PMC6889918
Gene lists read by software from the paper's tables and supplementary files (Rummagene). Names were converted to human gene symbols, whatever the organism studied; row order is not kept.

Column: ijmm-45-01-0010.nxml--Gene_name
Caption: the mRNA and protein levels, with an additional 13 gene downregulated at both levels (**Table II**)  Differentially expressed proteins and genes revealed by LC-MS/MS and RNA-SeqRatio (M2/M0)APOELPLHSD11B1MGLLNPC1LRP12ITGAMITGAXITGB3ANPEPCD83CSF1NT5ENESUPP1MMP1TIMP1TIMP3CTSLQSOX1HMOX1CTTNDAB2CHIT1COL6A2 CEGR2FRMD4AG6PDGDF15MFSD12MGAT1IL4I1OGFRL1PLEKPTPRERBM47SLC20A1SLC27A3SLC5A3TBC1D2TSC22D1TTC39BZCCHC2ANLNCENPEDIAPH3ESCO2KIF14LRMPMMS22LPKMYT1PPP1R27SMC2SMC4TGFBR1
Genes (54): OGFRL1, ITGB3, ESCO2, TIMP3, SLC5A3, TTC39B, RBM47, APOE, IRAG2, PPP1R27, ITGAM, FRMD4A, MFSD12, EGR2, IL4I1, MMP1, MMS22L, CENPE, LPL, SLC27A3, PKMYT1, CSF1, MGLL, ITGAX, SMC2, DIAPH3, NES, NT5E, PTPRE, DAB2, CD83, G6PD, UPP1, ZCCHC2, SLC20A1, TSC22D1, CHIT1, TGFBR1, SMC4, GDF15, ANLN, KIF14, NPC1, LRP12, TIMP1, PLEK, MGAT1, QSOX1, TBC1D2, CTSL, CTTN, HMOX1, HSD11B1, ANPEP
